Gene lists read by software from the paper's tables and supplementary files (Rummagene). Names were converted to human gene symbols, whatever the organism studied; row order is not kept.

Genes (25): ABO, ASXL3, BAG3, BAZ1A, CACNB2, CDK6, CHMP3, CLCNKA, FAF1, FTO, HDGFL1, HECTD4, HSD17B12, KCNIP4, KLHL3, LPA, NFIA, NPC1, SMG6, STRN, SYNPO2L, TTC39A, USP36, ZFHX3, ZNF280A
Column: 41467_2022_34216_MOESM3_ESM.xlsx-Supplementary_Data_2-HF
Caption: The overall study design is presented in Fig. **1**  Supplementary Data 1-18

Genes (39): ASXL3, BAG3, BAZ1A, CACNB2, CDKN1A, CDKN2B, CHMP3, CLCNKA, COX7C, DMRTA2, FAM133B, FTO, GNPDA2, GTF2I, HDGFL1, HECTD4, HSD17B12, IRAK1BP1, KCNIP4, KLHL3, LPA, NFIA, NPC1, OR2A2, ORC5, PITX2, PMAIP1, POM121C, SH2B3, SRR, STRN, SURF6, SYNPO2L, TMEM18, TTC39A, TUBA3C, USP36, ZFHX3, ZNF280A
Column: 41467_2022_34216_MOESM3_ESM.xlsx-Supplementary_Data_2-NEAREST
Caption: The overall study design is presented in Fig. **1**  Supplementary Data 1-18

Genes (50): ACTN2, AGO2, AKR1A1, ALPK3, ATXN2, BAG3, CCDC141, CDKN1A, CHD5, CLCNKA, CRK, DERL3, DMAC2, DNAJC18, DYSF, E2F1, EPHB1, FBLIM1, FLNC, FOXN3, FTO, HLA-DQB1, HLF, INPP5F, KLHDC8B, LMF1, MAPT, MLF1, MLIP, MTSS1, NEDD4L, PITX2, PKD1, PLN, PRKCA, PROM1, RGS10, RPL22, RPRML, RSPH6A, SLC6A6, SPATS2L, SSPN, STRN, SURF6, SYNPO2L, TIAL1, TTN, XPC, YWHAE
Column: 41467_2022_34216_MOESM3_ESM.xlsx-Supplementary_Data_7-nearest_gene
Caption: The overall study design is presented in Fig. **1**  Supplementary Data 1-18

Genes (144): ACTBL2, ACTN2, AGAP5, AGO2, AKR1A1, ALPK3, APOH, ATP6V1F, ATXN2, B3GNT8, BAG3, BCKDHA, BRAP, C1orf185, C22orf15, CAMK2G, CAND2, CCDC136, CCDC141, CCDC163, CDC27, CDKN1A, CDKN2B, CDKN2C, CEP85L, CHCHD10, CHD5, CLCNKA, CLCNKB, CRIM1, CRK, DERL3, DMAC2, DMPK, DMRTA2, DMWD, DNAJC18, DYSF, E2F1, ECSCR, EPHB1, EPS15, EXOSC5, FAF1, FAM131C, FAR1, FBLIM1, FBXO46, FKBP7, FLNC, FNDC3B, FOXA3, FOXN3, FTO, GFM1, GOLGA6L4, GOSR2, GPR153, HDGFL1, HEATR5B, HLA-DQB1, HLF, HSPB7, ICMT, INPP5F, KLC3, KLHDC8B, LMF1, LPA, MAP3K7CL, MAPT, MCMBP, MFSD1, MITF, MLF1, MLIP, MMACHC, MMP11, MTSS1, MYO1C, MZB1, NDST2, NEDD4L, NMB, PAIP2, PHLDB2, PITX2, PJVK, PKD1, PLEKHA3, PLN, PRDX1, PRKCA, PRKRA, PROB1, PROM1, PTK2, PXN, QPCTL, RAB26, RGS10, RNF11, RNF207, RPL22, RPRML, RRAS2, RSPH6A, SEC11A, SEC23IP, SH2B3, SIX5, SLC23A1, SLC28A1, SLC6A6, SMARCB1, SMG6, SOX8, SPATA24, SPATS2L, SPEN, SRARP, SSPN, STRN, SURF6, SYMPK, SYNPO2L, TCF7L2, TESK2, TIAL1, TMEM91, TRARG1, TTC39A, TTN, USP54, VTI1A, WDR73, XPC, YIPF5, YWHAE, ZBTB17, ZNF572, ZNF592, ZNF638, ZSCAN2
Column: 41467_2022_34216_MOESM3_ESM.xlsx-Supplementary_Data_8-nearest_gene
Caption: The overall study design is presented in Fig. **1**  Supplementary Data 1-18

Genes (31): ABO, ALPK3, AMT, BCKDHA, CAPN7, DNAJC18, EXOSC5, FOXN3, HLA-DQB2, HLA-DRB5, HLF, HSPB7, INPP5K, LMF1, MAPT, MLF1, MLST8, MMACHC, MMP11, MTSS1, MYOZ1, NCKIPSD, PRKCA, PROM1, SLC2A11, SPATS2L, SQLE, SSTR5, STRN, WDR6, ZNF638
Column: 41467_2022_34216_MOESM3_ESM.xlsx-Supplementary_Data_12-gene
Caption: The overall study design is presented in Fig. **1**  Supplementary Data 1-18

Genes (34): ABCG5, ABCG8, ABHD17C, ACTN2, AGAP5, CDKN1A, CDKN2B, CLCNKA, CRIM1, CYTH1, GTF2I, GTF2IRD2, IRAK1BP1, LAMTOR4, METTL16, MMP11, MYOZ1, NCF1, NMB, NPC1, PHIP, PLAU, POFUT4, POM121C, RMC1, SEC24C, SLC35D4, SNRPC, SPATS2L, SRSF3, STRN, SYNPO2L, UXS1, WDR73
Column: 41467_2022_34216_MOESM3_ESM.xlsx-Supplementary_Data_13-gene_name
Caption: The overall study design is presented in Fig. **1**  Supplementary Data 1-18

Genes (24): BAG3, CAMK2G, CDKN1A, CHMP3, CLCNKA, CYTH1, GTF2I, KLHL3, NDST2, NPC1, PHIP, POFUT4, PSMD2, RNF103, RNF126, SEC24C, SMG6, SPATS2L, SURF1, SURF4, SYNPO2L, USP36, WDR73, ZNF592
Column: 41467_2022_34216_MOESM3_ESM.xlsx-Supplementary_Data_14-transcript_name
Caption: The overall study design is presented in Fig. **1**  Supplementary Data 1-18

Genes (53): ACTN2, AKR1A1, ALPK3, BPTF, C22orf15, CCDC136, CDKN1A, CLCNKA, DMAC2, DMPK, DMWD, DNAJC18, DYNLT5, FAM131C, FKBP7, FLNC, GPR153, HEATR1, HSPB7, KLHDC8B, LMF1, MAPT, MLF1, MLIP, MMACHC, MMP11, MTSS1, MYPOP, MZB1, NMB, PKD1, PLEKHA3, PRKCA, PRKRA, PROB1, PROM1, SEC24C, SIX5, SLC6A6, SMARCB1, SPATS2L, SPEN, SSPN, STRN, SYMPK, SYNPO2L, TESK2, TIAL1, VPREB3, WDR73, ZBTB17, ZNF638, ZSCAN2
Column: 41467_2022_34216_MOESM3_ESM.xlsx-Supplementary_Data_15-ensembl
Caption: The overall study design is presented in Fig. **1**  Supplementary Data 1-18

Genes (54): ACTN2, AKR1A1, ALPK3, BPTF, C22orf15, CCDC136, CDKN1A, CLCNKA, DMAC2, DMPK, DMWD, DNAJC18, DYNLT5, FAM131C, FKBP7, FLNC, GPR153, HEATR1, HSPB7, KLHDC8B, LMF1, MAPT, MLF1, MLIP, MMACHC, MMP11, MTSS1, MYPOP, MZB1, NMB, PKD1, PLEKHA3, PRKCA, PRKRA, PROB1, PROM1, SEC24C, SIX5, SLC6A6, SMARCB1, SPATS2L, SPEN, SPON1, SSPN, STRN, SYMPK, SYNPO2L, TESK2, TIAL1, VPREB3, WDR73, ZBTB17, ZNF638, ZSCAN2
Column: 41467_2022_34216_MOESM3_ESM.xlsx-Supplementary_Data_15-symbol
Caption: The overall study design is presented in Fig. **1**  Supplementary Data 1-18

Genes (670): ACHE, ACP1, ACP5, ADA2, ADAM12, ADAM19, ADAM22, ADAM23, ADAMTS13, ADGRE2, ADH4, ADH5, ADH7, ADIPOQ, ADM, AFM, AFP, AGT, AHSG, AKR1A1, AKR1B1, AKR1C1, AKR7A2, ALCAM, ALDH3A1, ALPG, AMY1A, AMY2B, ANG, ANGPTL1, AOC1, AP1G2, APCS, APMAP, APOA1, APOA5, APOB, APOBEC3G, APOF, APOH, ARFIP1, ART3, ART4, ASIP, ASPH, ASPN, ATP1B2, AZU1, B3GALT6, B3GAT3, B3GLCT, B3GNT8, B4GALT1, B4GALT2, B4GALT6, BCAN, BOC, BPI, BPIFA2, BPIFB1, BST1, BTD, BTNL8, C1QC, C1QL1, C1QTNF3, C1QTNF5, C3, C4BPA, C5, C7, C9, CA1, CA10, CA13, CA3, CA6, CA8, CACNA2D3, CALCOCO2, CAPG, CASP3, CBLN1, CBR1, CBR3, CCDC126, CCL14, CCL15, CCL16, CCL23, CCL25, CCL27, CCL3L1, CCL4, CCL4L1, CCL5, CCL8, CCN2, CCN4, CCN5, CCNH, CD14, CD177, CD200R1, CD274, CD300A, CD300C, CD300E, CD33, CD48, CD55, CD59, CD5L, CD7, CD8A, CDCP1, CDH11, CDNF, CDON, CEL, CFH, CFHR1, CFHR4, CFHR5, CFI, CHIT1, CHL1, CHRDL2, CHST12, CHST9, CKM, CLEC11A, CLEC1B, CLEC3B, CLIC5, CLMP, CLN5, CLPS, CNDP1, CNP, CNTFR, CNTN1, CNTN2, CNTN4, CNTN5, CNTNAP2, COCH, COL15A1, COL18A1, COL6A1, COLEC12, CP, CPA4, CPB1, CPM, CPNE1, CPQ, CPZ, CREB3L4, CREG1, CRELD1, CRISP2, CRISPLD2, CRLF1, CROT, CRP, CRTAC1, CRTAM, CRYZ, CSF1, CSF2RB, CSGALNACT2, CST1, CST2, CST3, CST4, CST5, CST6, CST7, CTRB1, CTSB, CTSC, CTSD, CTSF, CTSS, CXCL11, CXCL16, CXCL6, CYB5D2, CYTL1, DCBLD2, DEFB1, DEFB104A, DKK1, DKK2, DKK3, DLK1, DLL1, DNAJC30, DNER, DPEP1, DPT, DSC2, DSG2, DUT, DYNLL2, EBI3, ECH1, ECM1, EDAR, EFEMP1, EGF, EMILIN3, ENDOU, ENPP5, ENPP7, ENTPD1, ENTPD5, EPHB2, EPHB6, ERAP1, ERAP2, ERLEC1, ERO1B, ESAM, ESD, EVA1C, F10, F11, F13B, F7, FABP1, FAH, FAM151A, FAM171B, FAM20A, FAM3B, FAM3D, FCER2, FCGR2B, FCGR3B, FCN1, FCN2, FCN3, FCRL3, FCRL4, FCRL6, FETUB, FGF2, FGFBP3, FGL1, FKBP7, FLRT2, FLRT3, FLT4, FMOD, FN1, FRZB, FSTL1, FTCD, FUT3, FUT5, FUT8, GAA, GALNT16, GALP, GDI2, GFRA1, GFRA2, GFRAL, GGH, GKN2, GLCE, GLO1, GLRX2, GNLY, GNMT, GNPTG, GNRH2, GP1BA, GP5, GP6, GPC1, GPC5, GPNMB, GPX7, GRAMD1C, GRN, GSN, GSTA1, GSTM3, GSTO1, GSTP1, GZMM, H6PD, HBZ, HDHD2, HGFAC, HIBCH, HP, HPGDS, HPSE, HPX, HS6ST1, HSD17B14, HSP90B1, HSPB1, ICAM1, ICAM5, ICOSLG, IDO1, IDUA, IFI16, IFNAR1, IFNLR1, IGDCC4, IGF2R, IGFBP5, IGFBP7, IGFLR1, IGLL1, IL10RB, IL12RB2, IL15RA, IL16, IL17RA, IL17RB, IL17RD, IL18, IL18R1, IL18RAP, IL1R1, IL1R2, IL1RAP, IL1RN, IL23R, IL27RA, IL36R, IL5RA, IL6ST, IL7, IL7R, INPP5B, ISG15, ISLR2, ITIH2, ITIH5, JAM3, KDR, KIAA1549L, KIAA2013, KLK10, KLK13, KLK7, KLK8, KNG1, LAG3, LAMC2, LBP, LEAP2, LECT2, LGALS2, LGALS3, LGALS3BP, LGALS4, LGALS9, LGMN, LHB, LILRA3, LILRA4, LILRA5, LILRA6, LILRB1, LILRB2, LILRB5, LIPN, LMAN2L, LMNB1, LPA, LRIG3, LRP11, LRP12, LRP8, LRPAP1, LRRC15, LRRC4C, LRRN1, LSAMP, LY9, LYVE1, MAN1A2, MAN1C1, MAN2B2, MANBA, MANEA, MANF, MANSC1, MANSC4, MAPK13, MAPKAPK2, MATN4, MBL2, MCAM, METTL24, MFAP2, MFGE8, MGAT2, MGAT4B, MGP, MIA, MMP1, MMP10, MMP12, MMP7, MMP8, MMP9, MPO, MRC2, MSMB, MTHFS, MTRF1L, MXRA7, MYORG, NAAA, NAGK, NAGPA, NCAM1, NCAM2, NCR1, NEGR1, NELL1, NEO1, NFASC, NLGN2, NMB, NMRAL1, NOG, NPPB, NPTX1, NPTXR, NPW, NQO1, NRP1, NRP2, NT5C, NTM, NTN1, NTN4, NTNG1, NTRK3, NUDT12, NUDT9, OAF, OAS1, OBP2B, OLFM1, OLFM2, ORM1, OSCAR, OSMR, OXT, PAM, PATE4, PCBD1, PCDH9, PCOLCE, PCOLCE2, PCSK1, PCYOX1, PDCD1LG2, PDCD5, PDE5A, PDGFD, PDLIM4, PEAR1, PENK, PF4V1, PGLYRP1, PGLYRP2, PGM1, PI3, PIANP, PIP, PKDCC, PLA2G2A, PLA2R1, PLAT, PLAUR, PLEKHA7, PLG, PLXNA1, PLXNB2, PLXNC1, PNLIPRP2, POFUT1, POFUT3, POGLUT1, POGLUT3, POMGNT2, POSTN, PPA1, PPID, PPIE, PPIL1, PPT1, PRDX6, PROK2, PRSS22, PRSS57, PRTN3, PRXL2A, PSAP, PSAPL1, PSG3, PSG4, PSMB1, PTGFRN, PTHLH, PTN, PTPRU, PXDN, PYY, QDPR, QPCT, QPCTL, QSOX1, QSOX2, RAB6B, RARRES1, RARRES2, RBP4, RECQL, REG1A, REG3G, REG4, RELT, RET, RETN, RFESD, RGMA, RGMB, RIDA, RMDN1, RNASE1, RNASE2, RNASE3, RNASE4, RNASE6, RNPEP, ROR1, RPN1, RRM2B, RSPO3, RSPO4, RTN4R, S100A4, S100A7, SCARF1, SCARF2, SCG3, SCUBE1, SECTM1, SELL, SELP, SELPLG, SEMA3C, SEMA3E, SEMA3G, SEMA4C, SEMA4D, SEMA5A, SERPINA11, SERPINA3, SERPINA4, SERPINE2, SERPINF1, SERPINF2, SFRP4, SFTPB, SHANK3, SHBG, SHMT1, SIGLEC12, SIGLEC14, SIGLEC6, SIGLEC7, SIGLEC9, SIRPA, SIRPB1, SIRPG, SLAMF7, SLITRK3, SMOC1, SMPD1, SNCA, SOD3, SPARCL1, SPATA20, SPINK1, SPINK2, SPINK5, SPINK6, SPINT2, SPINT3, SPOCK2, SPOCK3, SPON1, SPON2, ST3GAL1, ST3GAL6, SULT2A1, SVEP1, SWAP70, TAPBPL, TCN1, TCN2, TEK, TEPSIN, TF, TFF1, TGFB1, TGFBI, THBS2, THBS4, THSD1, TIE1, TIMP2, TIMP3, TIMP4, TIRAP, TMEM106B, TMEM132A, TMEM132C, TMEM132D, TMEM190, TNFAIP6, TNFRSF10B, TNFRSF11A, TNFRSF19, TPST1, TREM1, TREM2, TREML1, TREML2, TXNDC15, TYMP, TYRO3, UBASH3B, UCMA, ULBP3, UNC5C, UNC5D, UROS, UST, UXS1, VAV1, VEGFA, VEGFC, VIT, VSIR, VWA2, VWC2, WARS1, WFDC1, WFDC5, WFIKKN1, WFIKKN2, XCL1, XXYLT1, ZG16B
Column: 41467_2022_34216_MOESM3_ESM.xlsx-Supplementary_Data_18-exposure
Caption: The overall study design is presented in Fig. **1**  Supplementary Data 1-18

Paper: PMC9663424
